Paper: PMC10915393
Gene lists read by software from the paper's tables and supplementary files (Rummagene). Names were converted to human gene symbols, whatever the organism studied; row order is not kept.

Column: main.nxml-Table_1-ID
Genes (26): PPAT, MDH2, NDUFB1, ATP4B, ACSL4, PFKP, ACSL3, ACADSB, NDUFA7, AKR1A1, ADH4, OXCT2, NDUFS1, PGM2, PPARD, PPARG, ALDH7A1, ACAT2, SDHA, GAPDH, OGDH, NDUFA8, IDH3B, ADH1C, CYP2U1, GCDH

Column: mmc1.xlsx-Sheet1-ACADL
Genes (167): PPARA, ACO1, MINPP1, PDC, ATP12A, NDUFA6, OXCT2, NDUFB10, ACSL3, COX15, GAPDH, SDHD, NDUFB11, NDUFS7, ACSL4, NDUFV3, NDUFC2, ALDH18A1, ACADM, COX10, ALDH2, SDHA, ADH1C, ECI2, ACSBG2, PGM2, ALDH3A1, COX6C, POR, ACAA1, NDUFA5, NDUFC1, NDUFV2, PPARGC1B, ACAT2, ALDH8A1, COXFA4, ACSL1, ALDH5A1, DLAT, MDH2, CPT2, ACSBG1, CYP4A11, ACADSB, ALDH16A1, NDUFS6, PDHB, NDUFA11, ALDH3A2, PPARG, COX5A, COX7C, ALDH3B2, COX17, SDHC, PPAT, NDUFA3, NDUFS1, NDUFV1, NDUFB9, ACO2, ACOX1, IDH3G, GPI, OGDH, NDUFA1, HMGCL, ECI1, BPGM, OXCT1, PDHX, IDH3A, NDUFS3, AHR, ALDH1A1, NDUFAB1, PFKFB1, ACOX2, PFKM, EHHADH, COX11, GALM, ALDH7A1, PFKFB4, NDUFB2, ADH1B, COX5B, GAPDHS, GCDH, CPT1C, ECHS1, PPA2, MDH1, NDUFB4, AKR1A1, NDUFS2, ALDH9A1, PAAF1, NDUFA7, CPT1A, DLST, CS, PPA1, NDUFS8, GCK, COX7B, PFKFB2, ACAA2, NDUFS5, PC, NDUFA12, NDUFS4, ADH1A, NDUFA10, NDUFA2, NDUFB6, IDH1, NDUFA8, CYC1, ALDH4A1, ACAT1, ALDH1L1, NDUFB7, PPARGC1A, IDH3B, HADH, NDUFB5, HADHB, SDHB, PPAN, CYP4A22, DLD, ALDH1A2, ALDH3B1, ACSL6, ATP4A, CYP2U1, ADH4, PPARD, PPAN-P2RY11, ACLY, UQCRFS1, NDUFA9, ADH6, ACADS, ALDH1A3, ACOX3, ALDH1B1, CPT1B, ALDH1L2, ALDH6A1, ACADVL, PKLR, PFKL, MDH1B, ADPGK, NDUFA13, NDUFB3, ACSL5, PFKP, LHPP, HADHA, NDUFB8, PFKFB3, NDUFB1, ATP4B
